Gene lists read by software from the paper's tables and supplementary files (Rummagene). Names were converted to human gene symbols, whatever the organism studied; row order is not kept.

Genes (41): ABCG5, ABT1, ANKRD12, ARPC1A, BLVRB, BRD9, C1QTNF4, CALY, CCDC142, CDC37, CHI3L1, CISH, COL14A1, COMMD4, CRTAM, DMAP1, DNAJC4, DRAM2, EPHX2, ERAP2, ERCC8, FOSB, GALNT6, ICAM3, INTU, MPND, NTSR2, NUDT18, OVOL1, PCBP3, PRSS16, RAVER2, RNF152, SCO1, SDSL, THNSL2, TMEM106A, TPX2, ZBBX, ZNF596, ZNF789
Column: sj-docx-1-alr-10.1177_25424823261478053.docx-2-Rank; sj-docx-1-alr-10.1177_25424823261478053.docx-3-Gene_2

Genes (7): ANKRD12, CHI3L1, ERAP2, GALNT6, RAVER2, RNF152, TMEM106A
Column: sj-docx-1-alr-10.1177_25424823261478053.docx-3-Gene_1

Genes (25): ANKRD12, ARPC1A, BRD9, C1QTNF4, CCDC142, CDC37, CHI3L1, CISH, COL14A1, COMMD4, DMAP1, DRAM2, EPHX2, ERAP2, ERCC8, GALNT6, HDAC7, NTSR2, NUDT18, PRSS16, RAVER2, RNF152, SDSL, TMEM106A, ZNF789
Column: sj-docx-1-alr-10.1177_25424823261478053.docx-6-Gene

Paper: PMC13662344
